Gene lists read by software from the paper's tables and supplementary files (Rummagene). Names were converted to human gene symbols, whatever the organism studied; row order is not kept.

Genes (6): ALDH1A3, CA3, DUOX2, EPHB1, HSD17B2, PGK1
Column: mmc1.pdf-3-GSTM3_ARHGAP20_MMP12

Paper: PMC10884496
